Gene lists read by software from the paper's tables and supplementary files (Rummagene). Names were converted to human gene symbols, whatever the organism studied; row order is not kept.

Genes (5): IL5 IL6 IL10 IL2 IL4
Column: v1.xml-Table_1-Cytokine

Paper: PMC2942085
